Paper: PMC9469784
Gene lists read by software from the paper's tables and supplementary files (Rummagene). Names were converted to human gene symbols, whatever the organism studied; row order is not kept.

Column: Table1.DOCX-0-Molecules
Caption: Click here for additional data file
Genes (15): CCR3, CD274, CD276, CD47, CSF1R, CXCL1, CXCL2, CXCL5, CXCL6, CXCR1, IL11, IL1A, IL1B, TNFSF11, TNFSF9

Column: Table2.DOCX-0-Unnamed_0
Caption: Click here for additional data file
Genes (16): CCR3, CD274, CD276, CD47, CSF1R, CXCL1, CXCL2, CXCL5, CXCL6, CXCR1, GALNT2, IL11, IL1A, IL1B, TNFSF11, TNFSF9
